Paper: PMC7955067 (part 1 of 2)
Gene lists read by software from the paper's tables and supplementary files (Rummagene). Names were converted to human gene symbols, whatever the organism studied; row order is not kept.

Column: 41467_2021_21898_MOESM7_ESM.xls-Supplementary_Data_4-Gene
Caption: to one of ADaM or 90th percentile methods was also identified by the other (1**4**)  Supplementary Data 4
Genes (2100): MFN2 CCDC137 INTS1 SLC4A5 BRIX1 SEC16A GABPA POLD1 H2AC11 RPS16 PSMB3 MED20 EIF3G TIMM10 CCT3 EEF2KMT CPSF4 ATP5MF FAM133B SMC4 ZNF141 SNRNP25 TUBGCP3 RPL37A PMF1 TAF5 COPS2 RPL34 GFER NMD3 YARS1 RCL1 U2SURP USP39 NDOR1 SPCS2 RBSN TPT1 MRPL21 HAP1 DDX24 ERH CIAO3 ZC3H18 TIMELESS VPS54 METTL3 PGGT1B CITED4 XAB2 HSPA5 RCC1 NDUFAF1 RPS4X SNIP1 BACC1 NUCLEOLIN TCERG1 KIF23 HNRNPC COQ2 MEPCE DONSON RPL8 GTF3C4 EXOSC1 CHCHD1 MOCS3 SIN3A NSMCE3 DBR1 MRPS25 CHAF1A NDUFAF8 TRAPPC4 ABHD11 OGDH LCE2B PLRG1 GPATCH1 CACTIN ABCE1 ATF5 RPL13 RPS10 RAB1B TCP1 RPP14 NEDD8 MRPS26 CHEK1 SRSF1 PIK3C3 RAB3GAP2 TUT1 COPS6 ORC3 NDUFAB1 RAD51 DRG1 SBDS RBM14 PSMA2 CHCHD2 CWC25 EXOC2 VARS2 ANAPC2 RPS11 GNB1L GLE1 CCDC43 SRP19 THG1L RNF113A NDUFA11 ESF1 MTFMT DDX56 PDAP1 ELP3 CRIPTO MRTO4 MYC PRDM10 USP8 RPL32 LILRA6 RAC1 SRRM2 USE1 POP4 XRN2 PIP5K1A ACHE RPL19 CYCS HAMP SYMPK RPL5 PPP4C VBP1 SARS2 LARS1 HNRNPL TOMM20 EXOC3 RPL14 H3C8 SNRNP70 SNAP23 OSGEP RPL17 TAF13 MAT2A RRN3 SUPT4H1 PRPF6 UBE2I CPSF3 GSDMA TTF2 U2AF2 DNAJC17 RPLP1 MMS19 NUF2 DHX33 NDUFA13 RPL37 EIF4E PRMT5 TBCD TPX2 HSPA8 ATRIP RSL24D1 DNM2 PPIA DDB1 TRIM37 ATP6V1D SCYL1 MRPL51 TMED2 RDM1 CDC23 HSPE1 CLK2 CXCL2 H2BC14 RPL21 CD2BP2 IFT140 MRPL49 ACTR10 ZNHIT2 RPS6KA4 DUXA DCTN2 TRMT10C H3C7 NSF ZNHIT1 DPH3 TRNT1 PGK1 ATP5ME CAMLG MAX RFC5 NARS1 GTF3C5 EIF2B3 TANGO6 SEC61A1 HDAC3 PRPF40A CEP290 CTDNEP1 RHEB CCT4 UBA2 KAT8 EIF1AD HOXC10 RBM48 ATP5F1A IHO1 NAA50 MIS12 NUDC PEX11B H2AC7 WARS2 DNAJC9 GEMIN5 TAF8 NFS1 RUVBL2 GSTP1 INHBE PLA2G10 MICOS10 AGAP6 NAPA RTF2 TUBA3D RPL24 TP53RK UBB NDUFA8 POLA1 CDCA5 PGAP6 PHF5A ETF1 CPSF6 WARS1 ZBTB35 UQCRQ SNRNP200 MED9 NCAPH GPS1 NACA ORC1 POLR1E CIAO1 AFG3L2 SDHD NCBP2 POP5 HAUS4 SUDS3 UTP25 MED27 CHMP5 CDCA3 SNRPD3 SCNM1 NUP133 POLR3C RIOK2 EIF3M HARS1 LENG8 PRPF39 CDC37 EWSR1 DCTN5 BIRC5 DNTTIP2 PGAM4 UBE2M RPS21 TOP1 TOMM40 MAP3K11 RPA2 LCE5A FXN ZNF236 NAA35 DICER1 BRF2 POLR3B COX6B1 TRA2B DDX6 CRCT1 SMC5 UQCRH ADAT3 AQP7 TCF7 ACTG1 TUSC2 ALX3 ATP23 PSMD1 MCMBP TMPRSS13 IPO11 PSMC5 CDC42SE1 RPL27 UTP4 IGBP1 MRPS18B LSM3 SF3B5 PUF60 INS WDR18 MRPS12 MED11 METTL14 BRI3 VARS1 RNF8 GINS3 MRPS7 ELP1 DNAJC30 DNAAF10 GTF3C3 POU5F1B SPTLC1 EFTUD2 TOP2A RPS5 CADM4 IFNL2 NUFIP1 MCM2 CDCA8 PELP1 MYBL2 NCOA4 POMP SAP30BP STRAP RPL26 CUL2 CTNNBL1 KPNB1 SAMM50 SRSF7 SPOUT1 PLK1 ATP6V1C1 MRPS27 WNT1 LRPPRC POLR2I PIK3R4 EIF2S3 SPRTN NHLRC2 ARL2 CCT8 NOC4L MRPL54 UQCC3 SLMAP SMARCE1 CIAO2A COPS3 SUMO2 ZNF469 UPF1 CHORDC1 TTC1 MRPL55 MAD2L2 TNPO3 ATP6V1F ALYREF STARD7 KRT8 POP7 RPP40 PRKRIP1 FAM32A DCTN1 CDC45 MTBP CARM1 RTCB GMPS CLTC UQCRC2 BUB3 WDR24 CENPM MRPS14 PNISR HAUS3 ATP6V1E1 PPP1R11 AHCTF1 PSMD12 TSSK3 ELL DNMT1 IPO13 RPS8 PPP1R15B CDC73 MTOR EIF4B TTC4 ATR NDUFS5 RARS1 SNU13 BORA FSAF1 EAPP UBA3 SNRNP48 POLD3 DDX47 TMEM183A EIF5A TEX10 DUT TRMT112 MRGBP SCAP WDTC1 RRP7A RPS23 SHQ1 COPA SARNP TELO2 PFDN2 PC RBM22 SRSF11 PDCD2 YJEFN3 GTF2F2 XRN1 TOPBP1 EIF3E PPP2R1A USP9X H2AC6 LTV1 CTDP1 COQ4 NRBP1 EMC3 SNRPF RPS6 USP36 RAD21 CDC42 DROSHA NUP35 GINS1 METAP2 REV3L BANP EXOSC8 HUWE1 HNRNPK TPM2 AK6 PDCD6 MAD2L1 WDR82 RPL35A PAK1IP1 BYSL MMS22L TBCA PPP1CA CEP97 NVL SPATA31A6 POM121C MRPL4 HAUS2 PTBP1 PPP1R8 RPN1 MAPK1IP1L PELO MRPS2 TAF6 MRPS23 TSEN34 TERF1 SF3A1 CAST PRPF38B AKIRIN1 LYRM4 NUBP1 TEKT4 SLC7A6OS TTC27 RPS7 LSM5 MRPL33 DHX37 MED18 MARS1 STX18 CNN2 SUGP1 RPL28 DCTN6 NLE1 PPP1R10 ABT1 GTF2H2C INCENP KRABD5 YEATS2 PSMC4 ANKLE2 NCAPG2 OIP5 MRPS24 RBM10 SF1 LSM4 PSMD14 TBCC MST1 HYPK CENPE GNL3L HSF1 PRCC DDA1 MED4 ZNF85 TADA2A PDCD7 H2BC4 WASHC2A ILF2 COG8 ATP1A1 RNGTT NDUFA6 PRAC1 H2AC20 LSG1 DDX55 RPS25 TRAPPC5 VPS72 CENATAC CCDC107 PRP4K NOC2L POTEG UBQLN4 WBP11 CFDP1 RPL3 SYVN1 FBXW11 TPRKB NAA25 NUP205 UQCRFS1 MASP2 BARD1 NFKBIE H2AC15 PTPN23 MRPS6 NOP14 PCID2 CIAO2B HAUS5 SMC3 JAZF1 AARS2 POLR3A GTF2B ATP6AP2 UXT NOM1 ALG13 UAP1 EIF4G1 KIF11 TRNP1 SRSF2 RPF1 ZNF335 UBE2D3 FAAP20 ARCN1 EHMT2 SMARCB1 NDUFA2 H1-2 DDX5 DR1 PPAT GET3 CHMP7 TSR1 HAUS1 SART1 BCL2L1 PDPK1 TBCE SDHC NOL8 TOX4 POTEI LSM2 SCG5 ERCC3 BRF1 CHAF1B EIF4G2 H3C11 ELOC SCD GTF2H1 GTF3A CDK4 SMG8 GTPBP4 CSTF3 EIF2B1 ISCU BIRC6 CKS2 CEP192 NOP53 BAK1 METTL16 ACTR8 RPL36A AIRIM POP1 NAA30 BRCA1 DMAP1 TSLIG1 GFM1 CHERP EXOSC10 MRPL28 PRPF19 BNIP1 HRK STXBP1 CIT UGT1A6 CASC3 GPN3 MRPS22 PPIL4 RPL18A WDR43 AATF EIF3H CCT6A NSMCE1 NRF1 RPP38 ICE1 ISYNA1 EIF3I NOC3L SRFBP1 AKR7A3 VEZT NAA15 FFAR4 MKRN1 KCNJ9 DHX16 FIP1L1 RMI1 FDX2 CTPS1 EIF3L NOL12 DNM1L OTUD4 KTI12 CDC40 DIPK1A MT1B TSG101 CENPK GTF2F1 LSM12 GTF3C1 ATP6V0C HAUS6 NDE1 SNRPE SDAD1 PNN WDR75 NIP7 H3-3B CYP4F2 ATP6V0D1 NISCH SCFD1 ZNF687 ISCA2 MYBPHL MRPL3 USP37 MCM7 KRT85 RPL4 PTPA GPN2 SSB PYM1 PA2G4 SRRM1 TCOF1 LCE2A H2BC15 HMGA1 SNUPN COIL NDUFB8 ATF4 TUBA3C ALDOA CRKL SRSF6 KDM2A NOL7 RACK1 LAMTOR4 HSP90B1 NDUFB9 SUPT6H VPS41 THOC3 SERBP1 CSE1L CLP1 SEC13 MED17 UTP3 SNRNP27 SYS1 ARHGAP11A RFC2 TOP3A UTP15 SRBD1 RPL7L1 TRAPPC3 EPOP H2BC21 RBBP5 IMPDH2 ANAPC4 EIF2S1 RRP12 KCNJ12 RBM19 TBC1D28 TAF1A HNRNPR TRAPPC1 PSMB2 SOWAHC GGCX GRPEL1 RRM1 WDR55 KNL1 HNRNPU DDX41 RANBP2 CINP FAHD2A YJU2B LSM10 SNW1 GRWD1 CENPA DDOST SNRPD1 H2AC16 POLR2F WDR1 HAUS8 VMP1 LTB4R2 TFDP1 STAT5A MTREX CDC25A GTF2A2 ARMC7 ZNF830 MRPL53 ISY1 PDCD5 NUP43 RPN2 PTMS NFYC SOD2 EIF3D COA5 ING3 MED6 HIGD2A DDX28 POLRMT SMG5 TLN1 POLR2D PAM16 PPP1R14B NAE1 CDT1 NUS1 CYC1 MCM6 GAPDH RPA3 PAF1 H2AX CACNB3 TRIM48 RPS28 LUC7L3 USP5 H2AZ1 TMA16 PRMT1 COX5A SRP9 NPB SMC2 SURF6 UBE2H BCAS2 TKT DDX49 ATP6V1H IP6K3 UNC50 WDR25 NSUN4 FDXR PDZK1IP1 RPS12 ACTB SOD1 CHMP3 EEF2 H2AC8 SLC25A5 DENND1C SLU7 ELP2 TUBGCP6 POLR2E UTP18 DDN INTS6 RPAIN EEFSEC RPL31 RAD51C ANAPC15 THOC6 ORC5 RBBP4 MAGEA6 TIMM29 FAAP24 CKAP5 GMPPB PPIE MRPL37 DTL KIF4A VHL NGDN CSTF1 RMP64 EIF4A3 SAE1 H2BC11 RPS3 INTS4 BUD31 LIN54 SF3B3 RBMX2 DDX20 PRPF18 GPKOW LCE1E CWF19L2 WDR3 CRCP H2AC25 CPSF1 PFDN5 VPS35 LENG1 BOP1 SMU1 RGP1 TUBA1B NKAPD1 NDUFS1 MCM3AP PCNA IARS1 KIN SETD2 KRR1 ADSS2 YKT6 SUPT16H CDC26 MED28 IFNA21 NUP160 MED29 NOP56 INTS8 BUD23 TONSL RACGAP1 SMC6 PPAN GBF1 NPAT EXOC8 SLC9B1 LCE1A COPS5 CIAPIN1 WDR12 NPIPA5 NOL6 ESS2 KIF20A EXOSC4 RHBDF1 NUBP2 USPL1 MED30 ZNF506 DNAJA1 HMGB1 RNPS1 FAU RCC1L UBL5 ROMO1 UBA52 SNAPC1 RPL15 TUBGCP4 MAP1LC3B SPRR2G WDR36 PISD COX5B ELP6 PDRG1 AGAP5 DDX18 HSPD1 HMGCR EIF6 HSPA9 TINF2 RINT1 PSMD2 INTS14 CTR9 CWC22 NELFB MCM5 USP10 ICE2 UFD1 CDC27 CTAGE9 MRPL10 SDE2 HCFC1 GTF2H4 CIB4 SYF2 TXN DYNC1H1 AURKAIP1 CMC1 H3-4 TIMM22 ATXN10 CDK1 SNRPG GEMIN8 RPS20 SPDYE1 HSD3B1 NUP107 DDX21 KIF14 MRPS34 CLNS1A CENPI POLR1A NCBP1 STX5 JMJD6 PSMD6 POLR2B ZFC3H1 PKM CLEC18C ATP2A2 YPEL1 RAE1 PTPN11 XPO1 XPO5 GGPS1 FCF1 TRNAU1AP ATP5PD CCDC174 PFDN6 MCM3 RPTOR TSEN54 DDX19A SMNDC1 ADAM11 SF3B4 ATP5MG SMIM7 ALG1 DCTN4 WDR70 PSMC2 DDX54 TBCB RPL7A CCT2 MEAF6 FDPS NELFA PPP1CB CCNK LRR1 CA5A PPY DHX38 PPP4R2 NUP214 DIS3 ARGLU1 CDC6 KANSL3 NUMA1 POLR3E PSMB4 ANAPC5 CTU1 RNF4 RPS19BP1 SSBP3 CNOT3 THOC1 ANAPC10 WDHD1 HYOU1 CHMP2A RNF40 CUL1 CHCHD3 SETDB1 FERMT3 MCRS1 RAD9A C19orf53 MRPL36 COX6A1 RBMXL1 COPS8 EFL1 GNL3 SETD1A KIAA1143 NPM1 CD8B PRIM1 CCDC12 TIPIN PSMD13 SBNO1 GON4L UTP20 TUBB SKA3 YARS2 SNRPD2 TUBA1C XRCC3 MZT1 ZNHIT3 ACTR2 H2BC6 HSCB AKIRIN2 RDH5 NUP62 PDCD6IP MEIOC AP2M1 THOC2 MRPL19 SRP14 TGS1 URM1 POLE2 PSMB5 PSMD3 RPL36AL TIMCC EIF3J POLR2G RBX1 KANSL2 COASY TYRO3 NAT10 RPSA PDE4DIP EIF2S2 TSEN2 WDR5 SLC35B1 NAF1 RPS13 NFATC2IP PHAX EEF1A1 TTI2 MRPL50 ATL2 PSMG3 LSM7 XRCC2 SLBP RPS15A GPN1 HEXIM1 YPEL5 EIF1AX PMPCB DHX8 RPA1 CYFIP1 SF3B2 IMP3 EXTL2 SPCS3 KIF18A TOMM22 GAR1 H2AC17 CCDC86 ATP5PO FAAH UCN RABIF INTS12 SMURF2 MED8 MT1H MBTPS1 LIN52 RMI2 TEKT2 DHDDS PSMC1 PGAM1 OGT AARS1 CDK7 GTF3C2 TUBGCP5 CMPK1 NDUFB10 TAF1 INTS7 H2BC9 PSMA5 HMGCS1 MED7 UQCR11 RPL11 PPA1 RPL13A NOP9 IMP4 PPP2CA ECD POLR1F ZMAT2 NELFE ACTR6 BCLAF1 EIF5 TTK DAP3 NAGLU C1orf122 GLRX5 UTP6 EIF2B5 TRAPPC11 FARSB TIGD1 MSTO1 ITGB5 TUBG1 UBAP1 MRPL16 PSMG4 PHB2 SRRT BUB1B MLST8 RPS27A RRS1 ZNF574 YEATS4 LTF TFRC RPL10A SSU72 NUDCD3 DYNLL1 VTI1B POTEM SART3 H3C13 NHP2 EIF2B4 RPLP2 ARF4 COPZ1 MRPL58 HIRA EXOSC3 H2BC7 CDK2 FNTA MMGT1 PPARGC1B CSNK1A1 GGT1 PSMB1 POLR2K SLC25A38 NELFCD SF3A3 RBM28 DKC1 RFC1 SNRPC PSMC3 RPL10 RPS2 TEFM PSMD8 FEN1 RPL38 TAS2R10 TMA7 PSMA6 MT1E NOLC1 UBA5 CENPN RHOC CARS1 NOP58 RPS29 CTU2 ALG2 CAND1 PRELID1 THAP1 MCM4 ATP5PB PNKP DNAJA3 PHB1 DNAJC8 COPE ZNF468 MAK16 UBR5 MARS2 GINS4 RABGGTB RELA VMA12 RSPH9 INO80B PSMC6 PDCL3 SAP18 EIF1 UBE2N RPL30 E4F1 SAP130 SF3A2 YAE1 VPS28 FANCM COX11 KIFBP CFAP298 SUGT1 TPR USP7 SNAPC3 SMAGP NCAPD2 PNPT1 XRCC6 KLC2 EIF4A1 BUB1 ATP6V0A1 MIS18A GOSR2 SRP54 PGS1 THOC7 ELP4 PLK4 TOR2A ERCC2 USP17L5 RFC4 RPL23 COX17 NUP98 SPC25 PCF11 RANGAP1 TBP LAMTOR3 YY1 TAF7 TFIP11 OTOP1 DDX51 EEF1B2 TRAIP TXNL4A SRP72 POLD2 SRPRA MRPL9 XRCC5 ACTL6A ZNF730 LCE3A CACNB1 CCNL1 PRPF38A MRPS5 GEMIN4 UROD NAA20 POGZ SMARCA5 SPAG5 EMC7 KRAS BCCIP MIS18BP1 PSME1 PRPF8 EXOC1 GGTLC2 MRPL57 MRPL27 MPHOSPH10 RFC3 UBTF KDM8 PPP1R12A RPL9 C9orf78 PPIAL4G PRRC2A SASS6 H2BC3 CFC1 SFPQ NSL1 RPUSD4 ATP6V1A RPS9 EXOSC2 URB1 SSRP1 GEMIN7 RBM25 DHFR CCND1 TAF12 INTS3 SKP1 ATP6AP1 FNTB ARIH1 TRPC7 CDC20 TTC9C COG4 RASA4 PI4KA KNG1 DIMT1 VPS18 AP2S1 SMG6 CRNKL1 POLR3F CATSPER3 EXOC5 SGO1 ZNF407 RTTN DARS1 IMMT EEF1G ZC3H13 ATP5F1C FBXO5 H2AC4 DOHH HK2 MED21 PSMA3 CEBPZ TTI1 DHX15 MRPL34 PWP2 MRPL45 GTF2H3 EBNA1BP2 NOP2 C1orf162 NOPCHAP1 DPM3 DSN1 PSMB7 BRD8 AURKB ABCF1 ANAPC1 SMG1 ZNF207 TAF1B ATP5PF HNRNPCL1 DDX27 PRAMEF18 PREB DGCR8 COG2 EMC4 WDR83 POLR2H SLC39A10 VPS51 PCBP1 CCNH NOL9 YTHDC1 METAP1 MRPS28 WBP1 CDIPT NUP85 BUD13 MED14 RPL12 ISG20L2 MNAT1 MT1A CDC7 ACLY RBM39 CAP1 FECH TBX1 EIF3F SENP6 OXA1L AFG2A RSL1D1 PHF12 ATP5F1D TAF1D ARPC4 DDX42 ZC3H3 RAMAC MED26 COPG1 WNK1 UQCRB MASTL LSM6 TARS2 POLR1G GJA5 RPS15 TMED10 CCDC59 CFL1 CHD4 NDUFB7 KATNB1 LRRC37B RPL35 CPSF2 PPRC1 IK CENPW PES1 TARDBP SUPV3L1 VPS13D NPLOC4 SS18L2 MTG2 WTAP CHMP4B CCT7 ACTR1A GTF2E2 HJURP COCH DHPS EXOSC7 COPB2 RABL2A NCAPD3 IPO9 H2BC12 RPP21 MRPS21 CDC123 BMS1 RBM15 CEP131 BTF3 NUP155 MRPS11 PKMYT1 OLFML3 USP21 PLEKHM1 MIEF1 RBM17 PMPCA ZNF676 KCMF1 INTS9 PRPF3 RFT1 TRMT5 HTATSF1 ACTR3 NUTF2 URB2 SUPT5H UBA1 ACIN1 EIF3A SEH1L DDX23 RSRC2 STIL MOB4 FNBP4 PSMD4 URI1 NAA10 PTCD3 LSM11 SRP68 CRLS1 ENY2 MRPS10 ZRSR2 LAMTOR2 VPS33A CHTF8 GSPT1 NOL11 FOXD4 NFYB TUBGCP2 NDUFB4 PPP1R7 ALG11 EMC1 PTK2 BRD4 MDN1 HAUS7 SPRYD4 TAF2 BCS1L POLR2C ELAC2 RNF20 LRRC37A3 PRPF31 CCNA2 RNF183 CENPC POLA2 ZNHIT6 TMEM258 TRRAP DDX11 GTF2E1 SNAPIN INO80 SKIC8 SF3B1 THOC5 ELP5 MRPL47 RBM42 METTL1 NUP93 VCP RBBP8 MRPS35 NDUFB3 SRCAP NBPF3 RBM8A FKBP8 NUDT21 CELSR2 TICRR CUL3 XRCC1 SLC39A7 MAGOH ARHGEF5 TRAPPC8 TIMM44 POLR2L LAS1L PSMD11 KRT86 PAFAH1B1 MBTPS2 MCM10 YJU2 INTS11 WEE1 MCL1 BANF1 NXF1 MVD NME2 RPAP1 SCN8A DDX59 PCBP2 SFSWAP GAK CFAP20 NRDE2 NAPG CTCF DYNC1I2 ERAL1 TIMM23 PPWD1 MED31 RNF168 PSMD7 CNOT1 SLC25A3 TSFM VCL METTL17 MRPL18 RRP1 ATP6V0B LETM1 ALG14 CLSPN NOP16 SLC29A2 MAD2L1BP CCL27 DNAJC11 KCNA10 FBL CAPZB GARS1 NUP88 ANAPC11 SEC61G TAF10 DYNLRB1 PPP2R3C ATP5MC1 BSN TP73 CCNB1 NOB1 ZNF593 KIAA2013 HMGN2 COXFA4 ZNF492 UFM1 CMTR1 NDC1 ZC3H11A HNRNPM RAD17 RAD51D MRPL38 TBL3 TSR2 ADAR DCTN3 PABPN1 YRDC SRPRB CDK9 SNRPB ORC6 CLCC1 PAXBP1 GINS2 DBF4 VIRMA PNO1 PCYT1A COPS4 NEDD1 PFN1 HAPLN2 PSMA4 POLR1B ATP6V1G1 WDR74 KMT5A TUBG2 HINFP MRPS18A MYBBP1A RABGGTA CHMP6 GATAD2A DHX36 CDK12 EXOC4 ZCRB1 SNAPC4 RIOK1 CENPL CNIH4 AAMP DAD1 H2BC5 ZWINT ATP5F1B PPP1R2 ZC3H8 TTF1 CNOT2 RTEL1 ARPC3 VPS37A AQR EP400 EIF3B PDCD11 WDR33 DDX3X HNRNPH1 MRPL24 RPL27A TPI1 NASP MLX RPL6 CHTF18 ESPL1 TXNL4B NOL10 SNAPC2 SNRNP35 DCLRE1B DDX10 GEMIN6 SVBP NUP54 VPS25 SARS1 NKAP PPP6C COG3 ABCB7 ZMAT5 PWP1 RHOQ RPS19 CENPT RBMX SPDL1 H2BC13 TFAM PSMA7 UBE2C NMT1 RPL18 C18orf21 COPB1 FAAP100 RPS18 MVK CCDC38 COG1 GJA3 RPL36 UTP23 PRELID3B PPIL1 H3C2 SMR3B NBAS CCT5 CSNK2B H2BC8 FARSA RPAP2 NDC80 EXOSC5 INTS5 MRPL32 MYO1H SNRPA1 KARS1 FTSJ3 SNAPC5 MRPL41 ZPR1 POLR3K PGD DPAGT1 MRPL43 MTPAP CDC16 WDR46 PSMG2 MANF COX7B DPF2 GEMIN2 RND1 ILF3 RNMT IARS2 ZNF559 RTRAF DENR PSMA1 RPL7 ZNF638 COG6 INTS2 PEF1 DDX39B SMG7 UPF3A MED22 SEM1 HEATR1 RAN VPS16 NUP153 MRPS31 RPS14 LST1 AURKA RFPL1 RPS24 UBR4 PYURF SRF MRPL39 CHCHD4 RPL22 CLASRP ECT2 PIGY SON ARFRP1 ZBTB17 TEN1 RPF2 RNPC3 DEFB129 PFDN1 DHX9 PYROXD1 YWHAZ MRPL35 POLR1H BPTF TAMM41 HGS COX7C RRP9 POLE GGTLC1 TACC3 LONP1 NIFK UBE2L3 EXOSC9 MRPS9 UBE2D4 AGAP2 MRPS16 EXOSC6 YBX1 RTF1 SRSF3 RPP30 GABPB1 SDHAF2 IPO7 TRIAP1 FBLIM1 CDAN1 TADA3 SLC16A5 WDR77 NSA2 TIMM13 SEC63 VDAC1 ADSL GPR61 TIMM9 CNOT9 SKA1 DDX52 ACSL3 H2BC18 BAP1 DHFR2 ORC4 TARS1 AHCY ARMC10 SRSF10 DRAP1 IFITM3 WAC NUP58 KANSL1 SACM1L TRPM7 OPA1 TFB2M EIF2B2 NCAPH2 TAF1C PSMB6 RPE EDC4 PPIL2 H2AC12 UPF2 B3GNT6 PPP6R2 OSTC PRC1 RAB6A RPL23A DDX46 GTF2A1 AGO1 MRPL12 NOP10 VMA22 ATP6V1B2 CBLL1 ZBTB11 SLC3A2 KAT5 SKA2 GRB2 MRPL14 SPC24 RBBP6 BDP1 RPLP0 PRPF4 RNF123 POLR3H RRP15 LTO1 GUK1 UBC AFG2B CDC5L MFAP1 RPAP3 OSBP SMC1A SNF8 QRSL1 UTP11 SEC61B ZCCHC9 WDR7 PRKRA GNL2 GTF2H2 DPM2 ELOB MED10 DTYMK PABPC1 SNRNP40 ALG10B ANLN CCAR1 RUVBL1 NCAPG POLR1C PTTG1 FPGS

Column: 41467_2021_21898_MOESM6_ESM.xls-ComBat-Unnamed_1
Caption: using CRISPRcleanR compared to CCR-JACKS (largest p-value 1.0e-14, proportion test) or CERES (largest p-value **3**)  Supplementary Data 3
Genes (277): RPGRIP1 GPBAR1 OTX2 TMEM170B CDK6 TP53 SCAP MEF2B ENTR1 GAB1 UBE2Q1 CASS4 SLC39A6 MICU1 FOXR1 EFR3A PSMD10 MYB SQSTM1 SIRT7 HDAC1 VDAC2 IL6ST PHLDB1 THAP7 FGFR1 PAX3 EML4 FBXO36 KLHDC3 CXCR5 E2F3 CTBP1 PCNA CRTC3 SMAD7 ARL4D IKBKG KLF4 B3GALT4 IRAK1 PDGFRA VGF SPTSSA CD46 SLC25A47 PIK3CA DRP2 IRS1 CEP78 TCF7L2 NUP37 KCNK12 PARPBP PARD6B THAP3 COPS9 ALG12 LRRC57 NAMPT RAB34 RAB4A ACOX1 BCL6 CUL4B MET NFKB1 SMARCA2 SCLY P4HA3 DNM1 ZBTB38 NMNAT1 ACSL4 NABP2 BATF3 STAG1 MEF2C SLC71A2 IGF1R POU2AF2 TULP1 TBX3 SOX11 HMGA2 SNAI2 MCL1 SLC25A28 DLL1 CCND2 XKR7 HNF1A WSB2 NRAS ZEB1 KRAS RUNX2 ITPRIPL1 SCYL1 PRDX6 BAMBI SACK1D LRP1B CLTB ZEB2 PPCDC GTSE1 STAT3 PIK3CB BCL2 AK2 VPS4B SSH1 SPATS1 SLC33A1 DMXL1 SLC16A1 TAF7L PPM1D CHM SLC12A7 USP18 PSMB5 DHRS1 PSAT1 CEBPA ZSWIM7 SKIC2 MYLIP RCN2 DUSP4 MAGEH1 TP63 PUS3 SYVN1 YAP1 CDX2 CDIN1 SERF2 DUSP1 IL10RB TBC1D20 DPM2 PAPSS1 UXS1 LDB1 WRN LIFR SLC30A9 CIAO2A CRTC2 SLC23A3 KCTD4 ADTRP GNAI2 BANK1 KLLN SKP2 IRF2BP2 IL36A LRP8 ARID1B BUD31 SLC5A3 RAB18 SNAP29 KDELR1 SP110 SATB2 MDM4 FAR1 SPI1 NLRP4 ISG15 TCF3 SLC27A2 SMARCAL1 RAF1 XBP1 SOS1 STXBP3 PCDHGC3 DARS2 ZNF138 FAM9A MAF LMNA PRPS2 MIEN1 ARHGDIA UBIAD1 TGM1 UROS RAD54L2 RUNX1T1 TXNL1 PTRH2 DBP FBXO42 SEPHS2 ARL4C C7orf25 BRAF GFI1 ALDH18A1 GSE1 FBXL5 PAK2 ZNF521 RDH10 NIT1 ZNF728 JAK1 AGPAT1 MDM2 L3MBTL1 DOCK5 ELF3 RASA2 SLC38A2 ARSA TTC7A TMEM201 POU2F3 POU2AF3 DKK1 HES1 JUP SEC23A VSTM2L EIF2AK4 PPA2 ARHGEF2 XPR1 RHOF PTDSS2 C17orf58 SAMD4B KDELR2 CTNNB1 SEC24C DHRS4 FOXA1 UAP1 UMPS DERL1 FAIM LIPM PIM2 TLE3 TMEM240 CLK2 CCNE1 CITED2 SOX2 CSTF2 CFLAR SURF4 HSD17B12 HIPK3 SKIC3 EBF1 PDS5A USP28 SLC20A1 NFIB RAB21 DOCK2 RALY NEDD4L CCND1 ERBB2 NR3C1 RELA CHKA MAP3K20 IDE

Column: 41467_2021_21898_MOESM6_ESM.xls-ComBat-Unnamed_11
Caption: using CRISPRcleanR compared to CCR-JACKS (largest p-value 1.0e-14, proportion test) or CERES (largest p-value **3**)  Supplementary Data 3
Genes (201): ELF3 FOXA1 NRAS RPGRIP1 HNF1A VDAC2 GAB1 TDP2 DRP2 POU2AF3 ACSL4 MET UXS1 IFNA4 RPL17 STAT3 NABP2 PTDSS2 SEC23A SATB2 ITSN2 TTC7A SERF2 PEX12 POU2F3 AGPAT1 ZNF429 SENP5 LRP8 RUNX2 FBXL5 IRF2BP2 TP53 KDELR2 SNRPD2 NFIB PSAT1 NACA SQSTM1 TMEM80 ENTR1 SLC16A1 PSMA3 IGF1R KRT83 DOCK5 YRDC SOX11 CCND1 HOXB13 MASTL PDRG1 GALK2 SMAD7 MIEN1 XBP1 RASA2 TUBA1A PDE12 STEEP1 PCNA CDH1 CCND2 SPRING1 HIPK3 CLK2 FLI1 NMNAT1 SMARCA2 HDAC1 KLK15 NFKB1 CA5A FOXA2 SURF4 BAMBI PAFAH1B1 JUP TEKT4 SNRPE SPI1 TFAP2A DLL1 SLC39A6 IRF9 PIK3CB FBXO42 THAP7 TES WRN SLC12A7 BCR ISG15 PPWD1 CHD7 SPOCK3 PSMB5 MZT1 RUNX1T1 CHM DONSON NPB TGM1 RAB21 STAG1 SPTSSA CLMP STAT2 CEBPA ZSWIM7 SYVN1 MKRN2OS MEF2B KRAS SNX29 ALDH18A1 RUSC1 PIK3CA FGFR1 NR3C1 EEF1AKMT2 RAB23 DHRS1 CCNE1 PAK2 POU2AF2 ELF4 ZBTB38 TMPRSS9 ZNF519 RPS16 NOCT HYCC2 SLC33A1 RELB RAF1 PTRH2 IL10RB CRTC3 ATXN7 SLC25A28 CSTF2 CPSF4 XPR1 PUS3 ERBB2 B3GALT4 VPS4B EFR3A TBXT H2AC15 PPM1D WRAP73 PRR7 ACVR1B TCF3 PIP5K1B PDS5A PCNP MDM2 CD46 RXRA TCF7L2 E2F3 HYKK ZEB2 FLVCR1 RHOF ITPRIPL1 KCNK12 ZEB1 BCL6 ARHGDIA CDIN1 SLC5A3 DUSP1 AGPAT5 RALY CDK4 RAB18 MYLIP SLC4A8 UBE2Q1 MDM4 LMNA ZNF728 SS18L1 MSMO1 PARD6B PTDSS1 RBAK ARID1B FBXO36 LTO1 UROS AVEN MAF CASS4 IRS1 CHKA CTBP1
